Source: Rummagene, which extracts columns of genes from supplementary tables. Genes are given as human symbols even where the study used another organism, and not in the table's order.

Genes (1744): TMEM17 ICOS PFDN4 PGPEP1 MLLT3 FABP4 ING2 RUMY4 TENT4A CLIC4 RTCA STEAP4 FAM168A ITGB1BP1 RRN3 DCTN6 METTL2A KEAP1 PPP1R3B OSTF1 UBTD2 GATA6 LYPD1 WDR37 EMB UQCRB NANP FBXO36 TANC2 LY86 GNAQ ANAPC15 ETV3 MOCS2 GID8 TXNL4A GGACT MAFG PIM3 AP1S3 MB21D2 QNG1 KCTD12 YAE1 CFAP418 PIAS4 EIF3H BICD2 SLC39A1 IRAK1BP1 TRAPPC13 GLCCI1 KLRF1 TPD52 SOAT1 GLTP TIPIN C5orf22 AKAP5 SLC38A4 SLC26A2 ZDHHC23 MALL EDN1 MIMS2 FAM219A RAP2A SPOUT1 CCDC97 PSMA5 ARL1 CMKLR1 DUSP10 ZNF354C PYCARD CHML SPTY2D1 GADD45A CMSS1 ZNF22 CPEB3 WNT5A PPP2R5E MEGF9 AIF1 HSPA5 IL20RA GRAP2 ARHGAP24 NDUFS1 RAB9A SCAF4 ZNF281 CNIH4 DPYSL3 KCNE3 TMEM168 HMGCS1 FMNL3 TMED4 YEATS4 GPR180 UBR7 YIPF5 TWF1 LPGAT1 ANKRD22 TMEM9B ASPHD2 COX20 USP15 HDAC11 SYNJ2BP SMIM19 TM9SF3 DRAM1 LURAP1L TAX1BP3 ZMYM2 SPOPL SDE2 NPAT KCTD9 KCND1 HS3ST1 RHOF TMCC2 ZDHHC18 LYSMD3 MYOZ1 SMAGP TMCC3 GFER USP7 ZNF106 SLC7A1 CHTOP TCFL5 GXYLT2 GEMIN2 HPGDS ACVR1B CD1D TSPAN11 EIF1B ADAMTS1 MOB1A FABP5 MRTO4 CPEB4 SLC4A1AP TIPRL PHYH SPATA6 SLC31A1 RRP15 DNAJC27 TUBE1 HORMAD1 MOB3B SLF1 ANKRD28 TMED2 HORMAD2 PDZD11 TRIM24 FDXACB1 MPZL3 AIDA CYTIP RPS6KC1 CFAP410 BRMS1L NECAP2 ADSS2 IGF1 FAM219B IFFO2 GEMIN6 TFPI2 BEX3 PTGFRN BMI1 GNAI3 PLEKHA3 GPR15 GASK1B CHRAC1 CORO2B CLEC14A DCUN1D1 PPP2R3A ARG2 RNF144B ART4 FAM168B TYW5 NUAK1 TMEM141 ATP5MJ LEF1 NDUFAF5 KIAA0513 SLC15A2 PPP1R15B IPPK UCHL5 PHAX TXN2 COX7A2 FBXO47 TMEM107 MED8 TTC19 BCAT1 EXT1 SNX3 DEPDC1 PEX12 F2RL2 PALS1 TYW2 KLF3 MBD2 STX6 LMO4 RIC8B OGFRL1 CRISPLD2 RPL22 CDK6 RSU1 HES1 TMEM35B CTNND1 GHITM EXTL2 VPS53 GTF2A1 RPL14 DCLRE1C ZNF292 VAMP4 RNF144A NKAPL NENF GNG10 CCR7 ZKSCAN1 METTL8 FAM89A PPP2CA RRAGC HBEGF RNF168 COX7C CEP20 SNX20 RAB5B CXCR5 CNPPD1 TESPA1 RNF43 FAR1 TMEM256 HLA-DOA ROMO1 NINJ1 SNRPF CEP19 SREK1IP1 PSMB1 VTA1 SGK1 ZNRF2 STRN3 FLVCR1 BRAP TOMM22 BTLA LSM1 CHRDL1 GPM6A NEK6 NDUFA5 S100A16 EEA1 TCF19 TMEM185B RHOBTB1 IGFBP3 SLC7A5 LLPH PTPN12 TSHZ2 CASP3 BUB3 ERICH5 SNTB2 SLC25A5 ZNF432 GALNT18 CLEC6A DERL2 ACBD5 RET FAM217B ASCC1 UGDH APLF DCPH1 ZNF684 TGFB2 AMOT KPNA4 B3GNT2 RAB39A YIPF6 SLAMF8 UBE2D1 ANKRD49 EFNA2 CORO1C CILK1 KNOP1 NDUFAF4 FAHD1 RBM7 VAPB E2F2 EMC7 TESK1 AP1AR TOB2 SEPTIN5 TMCO1 C16orf54 EFNA5 EIF4H AGPAT3 TFEC NDUFC2-KCTD14 PGRMC2 SFRP1 INPP5B ENTPD7 DORIP1 C1QA GPR160 TMOD2 HLCS XXYLT1 ACAA2 NR4A2 TIMMDC1 OAZ2 RNF24 AP1G1 CEP97 GCC2 PELO SLC16A14 CCL22 ICMT ANKRD13C ROCK1 PRKN MBNL2 LUM KLF7 ENO4 MTHFD2 TMEM53 GFI1 JPT1 PLA2G12A TMEM255A SPINDOC GOSR1 ALAD TIMP3 BMP4 CENPS ZNF268 RNF141 ORMDL2 EEIG2 TDP2 SDHAF1 CYP2U1 NDRG2 STX11 ANAPC13 HEY2 IMP4 SOCS6 STXBP5 TRAF6 TBX20 CDV3 RIMS3 ERRFI1 SESTD1 TC2N IGIP MPC2 GLB1 RPS29 WWTR1 UBE2V2 PDLIM5 RAB21 RPL22L1 RAB5A AUH TMEM184B LPAR3 HAS2 SH3BGR IGFBP4 CAMK2N1 GLIPR1 MLEC PPP3CA GNG7 BCL2 DNAJA2 CAPZA1 FIGN NFYB ZPR1 TTC9 SPCS3 CD302 TMEM170A TMEM163 NTRK2 H2AJ MPLKIP LRRC34 BTBD10 BIRC5 HEYL RERG DESI1 VTI1B GON7 P2RY1 SLC30A7 E2F3 EI24 PLAAT3 BTBD9 MLLT11 TGFA YIPF4 FBXO28 CD46 FKBP14 TRAM2 CDYL2 ID2 GDE1 C4orf46 CSDC2 CD5 YY2 BLOC1S6 ATF6 RHOA PTGER4 FRAT1 AGO4 ADAT2 UQCRFS1 STN1 SLC35G1 CHIC2 ESCO1 C5orf15 CXCL10 RAP2C ACTRT3 BAMBI XDH VDAC1 MRPL17 GALR1 MRPL51 SEC11C APTX CD40 SDC1 PSMD10 NDC1 CYRIB FAM3C FLRT2 NEMP1 TPBG VGLL4 NDUFB10 ANKRD29 SLC49A4 LYRM9 ELOVL4 TXLNG TRIM35 SYDE2 FAM107A CDC73 NECTIN4 ATP13A3 CSTF2T SLC25A36 IFT38 SERPINB1 ZC3H15 FAM131B MMD AHCYL1 CD3D PSMC3IP URM1 STX2 NPY ARPIN MRPL47 GCC1 CAB39 LPAR2 SRSF7 CENPW PKIA AGPAT5 TPRG1L ETF1 SMNDC1 TTC32 TMEM170B ENDOD1 CD300LD ABI2 NUCKS1 ELP6 RBM25 UBD SYPL1 NINJ2 ARRDC3 CHAC2 NOP10 NCBP1 VPS50 LMBRD2 MED10 TNFRSF1B HINT3 PHF13 HPS3 RAB2A TCAIM CHERP GABBR2 SYT11 ZHX1 ALG14 RSRC2 ARL14EP RNF2 ARL5B PTAR1 GLI3 RRAGD SEMA5A FILIP1 SUSD6 ZFP36L2 TMEM50A LYSMD2 CAMKMT TMED5 IRF1 RASSF9 AGO3 SPIC ABRACL BAK1 TRIM44 STRN ISM1 NOX1 MARCKSL1 DUSP6 CYRIA EMCN IRAK3 KLF9 ARLN LSM5 PANK3 MCMBP FABP2 SIGMAR1 BAG2 SLC7A11 AGMAT MED28 DNLZ YWHAB TMEM65 PTPN1 SRPK1 TNPO1 SAR1A C4orf33 CMTM6 EBF3 METAP1D LBH TAF3 YWHAE RAB6A U2AF2 ZNF593 TGOLN2 TNFRSF9 ASS1 EPHX4 TIA1 PGCKA1 IPMK KCTD20 CTTNBP2NL PTCHD1 PALMD LEPROTL1 MINDY3 KRR1 RDH11 KLHDC10 PREX2 FBN1 CHMP3 AKIRIN1 CCNT1 PDE7A ZNF697 CYP24A1 METTL26 SIAE IL6ST EMC1 DYNLL2 UBXN2B PLPP5 P4HB INSIG1 TRIQK CRISPLD1 BLOC1S3 LRP10 TIMM21 ATOSB OSBPL8 VPS26B DLGAP1 STOML2 SRI MDH2 ZNF189 TMED10 CENPK SCO1 SOX18 N4BP1 RFC2 PLPP3 KLHL13 MAGEH1 RAB3D PPP1R3D PCYT1B API5 IBA57 SFT2D1 NLN CNBP TMED8 HDAC2 SRSF2 UBE2B MED11 MYD88 SLC38A1 NUDT21 QRSL1 EPM2AIP1 ZBTB41 NRGN CBLN3 PRMT9 SLC16A1 SPSB1 NAA35 TBC1D13 NUBP2 SNRNP48 ZNF782 DCTN5 LRPPRC TAF9B PPTC7 SLC35B1 CAP2 LMCD1 CNTN1 AMFR DR1 GPX8 ARL9 NEMP2 UBXN4 YWHAG PPAT SRSF9 PCNP ICE2 DUSP16 ASF1A LAMP2 HSF1 EIF2B2 RAP1B CNR2 CLDN1 STMN2 H3-3B AGTRAP NHLRC2 ZCCHC24 RWDD2A SSR3 NFKBIA SULT1B1 SLC30A1 CPSF6 NKD1 PLA2G2D MAP1LC3C KREMEN1 MOSPD1 CHODL SNAPC3 LSM4 B4GALT7 PLSCR3 FTCDNL1 RNF138 TMOD1 NFYA RSPH3 PPP1R11 PPP3CB RMND5A RAB31 NXPH2 CD63 SNAP91 CRLS1 CCDC93 NIT2 MYCT1 RAB18 RAB11FIP2 CSRNP2 NUFIP1 IL2 HSPA2 MRPS23 PHF5A CDCA2 PRDX2 DSC3 RICTOR KRAS SOCS2 TSPAN14 EGLN3 ZBTB8A OCIAD2 ZER1 RAB23 CCDC8 TOR1AIP2 UQCC4 PCMT1 IL6 BHLHE41 ECT2 ENAH PSMB9 CCSAP HPCAL4 NUDT15 UBL4A ACYP2 KLHL5 LSM8 MKKS UBL3 FER HIGD1A ZBTB34 CBLL1 PLEKHA2 TAF4B EIF4E USP37 POU2F2 MRPL22 RPS19BP1 HIBADH UBE3D C10orf105 SPAST ATG4A RAB14 CYP4V2 DCPS SLC10A7 FGF2 BNIP2 DARS1 TSPAN2 SH3BGRL3 UBE2G2 CGGBP1 USP49 HSPA12A CTXN3 QPCTL CST3 PPIL4 PFN2 HOMER1 RPL37 PKIG TRAPPC4 BMERB1 OSBPL11 PTP4A2 EIF1AX SLC25A26 SNAP25 P2RY12 TNF DFFA SNRPC ADAMTS15 RSL24D1 PLEKHF2 PRKX EMP1 CMC4 ATMIN ANGPTL7 NIPSNAP3A AKAP7 CCR5 DERL1 KDM5C TRUB1 PTBP3 DRG1 SLC25A27 PPP1R15A STARD5 TFAM M1AP TLCD4 BTF3L4 SLC39A13 TCEA1 PRAF2 HSPA13 MRPL35 ITPRIP RFTN2 TMEM158 RFFL KANK4 FAM76A MAP6D1 ITGA1 YOD1 USP46 ME1 LIN7C RHOU SMPD3 NTN4 PIMREG C2orf68 KIAA1549 L3MBTL3 DFFB EID2 RALA DDAH1 NUDT3 MRPL3 JMJD7 ARL15 C19orf12 TIPE1 SLC60A2 MYLK3 FBXO32 TNFSF15 PANK2 MRPS30 ARGLU1 SDC2 NRN1 SLC2A13 WDR70 LASP1 PRKAB2 WSB1 SETD7 ORC4 RGS18 STK26 RAB30 ST13 COXFA4 KCNA3 XCL1 AP5M1 RFXAP ORMDL1 C6orf62 ZNF345 POU2F1 SMIM15 FBXO22 METTL15 DPY19L3 CAPN5 CYSLTR1 COMMD3 SYTL4 CACNA2D1 ARL2 STAMBPL1 TMEM100 PGM2L1 FAM76B CCDC32 ENTR1 CCDC117 TMEM64 HMGB2 CAPNS1 MAX TMEM33 CAMKK1 VPS37A COQ10B AZIN1 SAYSD1 KIF5B POMP SEMA4F MGAT4A PRKACB PTPDC1 FAXC CALU SPRING1 MXRA5 PTCD2 WRAP73 PIP4P2 BMP10 REEP5 CHIC1 GABARAPL2 KLF12 ZC3HAV1L CDK8 ATPSCKMT CLEC7A SOBP COMMD2 CCNE2 HEY1 ADO HSD17B13 COX15 CX3CR1 RCHY1 PDGFC S100B NUTF2 SH3BGRL TBXA2R GPRIN3 IFT56 STX7 ANKIB1 N4BP2L1 COQ7 PAGR1 G2E3 MAPK1IP1L DBNDD1 PPP3R1 PGM2 CCDC126 RORA CTNNBIP1 RTN3 MAP2K6 RNF8 CSNK2B FZD4 PLEKHM3 ST8SIA4 CARD18 SASS6 HYCC2 NSUN4 HTR2A TMED9 CD69 GEMIN8 FZD5 PDCD4 POLDIP2 GMPR CDK5R1 RNF7 TTL RIOX2 CMTR2 INIP CCDC107 GNPNAT1 POLE4 MOSPD2 TRAM1 RAB27A ZNF423 COMMD10 MIMS1 ANG CCNA2 BCL7C FLT1 GBP6 ERP44 MAB21L1 TMEM150C RBMXL1 ARPP19 CRPPA CD55 IQCB1 NCMAP MOSMO ACTR3 CSGALNACT2 SVBP PLAG1 DNAJB9 EFCAB11 LRRC28 CDK19 NMRK1 MTMR10 FBXO8 BMF GLRB EMC3 BICD1 GPX7 HSPA1L SPRED1 HMGN5 HEBP1 RASL12 TXLNB BTG1 ODF2L GCLM GATM STAMBP PFDN6 CCDC85C RAB42 PRCP TIPE3 LRRC40 ZNF674 SKP1 TAF1B TUBD1 SMIM13 HINT1 UTP14C TOB1 SIKE1 NARS1 SOCS5 RBM18 CNOT7 AMMECR1L PELI1 NCF1 PAK2 GPR82 CHP2 LSM11 RAB39B SHISAL1 NUDCD1 NXPH3 CCDC152 SEMA3A B3GNT5 C3orf18 LCOR LNX1 SYNGR1 SF3B5 ZC2HC1A SERPINH1 CTSO METAP1 CRK PTPRE DPH3 DICER1 FAM170B TMEM127 PPP1CC NAP1L5 FAM199X LRRC58 ARL3 AKIRIN2 GPR171 MEOX2 ANXA11 USF3 HDIP1 POT1 NCEH1 CLYBL ZNF207 NTN1 POLR2H SERBP1 MCL1 SDHC C9orf40 MAP3K7 RNGTT ALPK3 SPDL1 CERK SNAPC5 SMC5 DGKE EOGT SLC25A12 HMGCL SMARCE1 UBE2J1 CRYZ RWDD4 NAA50 CDC25C KYNU PPP1R3E PCP4L1 LYPLA1 ATP6V1E1 OGN BCAR3 SCAI TMEM209 HERPUD2 RNF38 RBPMS2 ZNF277 SGPP1 CXCR4 METTL14 CFAP20 TPST2 SORBS1 ZFAND3 ENKUR DYNLT3 F3 TIMM8B PIK3IP1 KIN MSL2 C15orf62 MXD4 UBE2L6 FGF23 ANKFY1 PNO1 ERO1B LNPK ACER2 TMEM47 LRP12 PPP6C BDH2 LDLR ZC3H8 CCDC25 ZNF24 SAP30L DCAF16 IFT80 ABHD15 TMEM192 SCP2 C8orf82 FAM174C WDHD1 IL2RA IGLON5 CHCHD1 SLC1A2 GNAO1 PLAC8 ZNF300 LAT CYTH1 CNKSR3 AP3S2 HSPE1-MOB4 NUP43 MRGBP AGTPBP1 SCARB2 MEGF10 DOK5 GATAD1 STXBP6 TMEM242 MPP7 ZBTB14 KLHL3 SIRAL1 TIMP2 EIF4E3 CEP57L1 RPL32 SRP14 SOSTDC1 POGZ EAF1 ETS2 MORF4L2 ZSWIM1 TMEM167A RP2 PPDPFL ZCRB1 N4BP2 COL5A2 GRSF1 KCNE4 ADAM10 HOPX FAM167A NLE1 MMAB FSTL1 C20orf96 KBTBD7 TPMT ETFA ERGIC2 POLR3F MANEA RYBP VPS29 PCLAF DYNLRB1 GPR63 FKBP3 ARF6 BPNT2 C6orf120 ADH5 CCDC9B ZRANB2 TSPAN3 PIK3R3 STK17B YPEL5 OCLN RAB4B HECA ZBTB26 VMAC SLC25A34 SPTSSA SMIM14 B4GALT5 FAABTP SMIM5 ZDHHC2 HSPB8 GPR137C COL5A1 ARSK RFLNB FAM174A SOCS3 SCRN1 ZNF500 SH3GLB1 NEK4 CCM2L CLIC2 TSLIG2 GORAB RPH3AL ETNK1 SNRNP27 CNP FRA10AC1 VAPA PLCXD3 NMNAT2 KATNAL1 DTL B3GALT5 PRPF40A RNF19A BLOC1S4 NDUFB6 ELOVL7 AIFM1 TSPAN6 SMIM3 NUDT7 ACVR2B SLC30A4 PAFAH1B2 CRTAM FAM204A IMPACT CENPP TMEM119 RCN2 BTC ERO1A MANBAL GSKIP KBTBD2 BOD1 BRI3BP CHMP5 ZDHHC15 LHFPL2 PACSIN1 KBTBD11 RILPL1 UBE2Q1 MS4A8 GPATCH2 CRYBG3 CSNK1G1 POFUT3 ATP5MC3 MECP2 LTN1 TRIM34 ARHGAP15 CYB561 FBXO48 ATXN7L3B TENT5C PYGO1 PHLDA1 RPS19 CALHM5 HNRNPA0 CDC27 ZFP36L1 KCNK17 WARS2 APOOL SLC20A2 JAG1 EHD3 RAB8B PSMC6 FBXL4 TAB3 CCDC50 GRPEL1 THEM4 ZSCAN12 MAN1A2 MPP3 SMTNL2 KIF1C CETN3 PTPMT1 SLC39A8 CCDC6 ENO1 ELOVL6 PERP SRXN1 SPCS2 RAB22A SNRPD1 NSG1 MMGT1 EPC1 PRELID3B CENPQ SHOC2 TSC22D3 PTGIS PYURF AMIGO2 NMT1 GPATCH11 DNAJC3 PPP1R14C KLHL28 PRDM6 RAB29 TPH1 RTKN2 PPP2R2A AP1S1 TMEM183A PRMT3 REV1 EIF5A2 NR3C1 MFN1 MRAS RAD52 EXD2 NDFIP2 TRMT112 MAPK14 RWDD1 ADPRM HS3ST3A1 LYRM7 MTPN HSP90AA1 SUSD3 FIBIN LITAF ENPP5 SPIN1 AFG1L SNRPB PPIP5K1 POLR3K REEP3 PPM1H CEP55 CBFA2T3 SNRNP35 THRB HOOK3 SHOX2 ENTPD5 CCNB1 DSTN DCAF12 ATP2B1 FGF9 CERS6 NFAM1 C6orf141 MMADHC RPS14 COA5 CNEP1R1 UBE2H C14orf119 PPIC MYEF2 TTC39A ELK1 FNDC4 CYBB RAB32 DDIT4 CDC50A PRMT6 DMP1 SLC25A40 BCAS2 TIMCC C15orf61 ESS2 BCDIN3D ARHGAP12 CNN2 MGAT4D MAP3K13 WDR82 MAPKAPK5 ZDHHC21 MPC1 PLOD2 CYB5B PLAAT1 TIAL1 NAMPT AP5S1 NEK9 KIF13A PEA15 NOCT AADAT PRPF38A KCNK1 ERG28 CISD1 ZFP3 TRMT10A PIP4K2A ZNF667 CCDC138 UBE2A FNIP2 MRPL39 ELOF1 SLC17A5 RBM41 MIGA1 C3orf70 DIPK2B CEP43 TMX4 BCL7A GGA2 ARFIP1 ABT1 RABL3 MT2A MMS22L IGSF6 CANT1 TACR2 UXT XBP1 PTGR3 RUNX1 FAM181B HSD17B11 UPK1A PDE1A ZNF704 RPF1 SAR1B PRELID1 ZNF706 CHCHD4 GXYLT1 ARL14 DDX19A PTPN22 DCUN1D3 ITPK1 FGL2 PDSS2 CTU2 TNFSF4 FBXL12 MAOA REEP1 NUAK2 CDCA4 BLOC1S2 PABPC4L FAM107B ASAP3 C6orf47 XTBD1 PSMD12 OPA3 GALNT3 TSC22D2 ZCCHC10 TIMP4 TAGAP GNG11 RAB7A EIF2AK2 UGGT2 MGAT2 CEP41 TXNDC9 GATA2 FOXF1 OSER1 BTBD1 TMEM167B ISCA2 FECH NT5DC1 USF1 TSLIG3B HOXB7 PPFIA3 RHOT1 STX17 TMED7 CD47 GOPC OIP5 WDR43 THAP1 ANTXR1 MAP3K21 UBE2G1 BCL6 LAMTOR3 CBX8 PDE4D VPS18 TDRD10 NUDCD2 MYL9 IER3IP1 ZNF879 SMCO4 RABIF HBS1L ARIH1 EXOC6 CEBPD CBX5 ZBTB16 CCND1 MRPS7 EMP2 OLA1 ACSL3 GAB1 CDKN1C PARP2 ARL2BP GHSR HAVCR2 RNF217 SNX30 NOA1 ENPP4 SLC44A1 LZTFL1 SNAP29 STC1 TEX30 OSTM1 RWDD3 ATP5F1E TMEM135 LRATD1 YAF2 GNA13 TXNL1 QTMAN RFX3 ACOT9 RASGRF2 FAM241A ANKRD6 RBBP9 ZFPM2 PLAA CDKN2C PDPN TP53INP2 SON CBX2 PMPCB TMEM237 NUPR2 IL2RB DESI2 RIT1 ARL11 SERTAD4 TNFSF14 ANK1 GPSM2 PLN SESN3 ABHD14B INVS ARHGAP18 SMAD7 PGAP4 ALKBH1 KIAA0040 PGRMC1 SERPINC1 ZNF35 ADCYAP1R1 WDR89 ZFYVE21 SMCO3 TIFAB NRAS COTL1 SERPINF1 EIF3J OSGEP UBE2Z SFRP2 THY1 UBE2K ADAMTS3 VMA22 IKZF3 LIN52 MOXD1 PNMA2 NCS1
Column: Table_3.XLSX-BLN_above_99_percentile_score_e-Unnamed_2
Caption: target mRNA genes, 3,410 had a weighed context + + score percentile of 99% (**Supplementary Table 3**)  Target mRNA genes with a weighed context + + score percentile of greater than 99%  Click here for additional data file

Genes (424): LOXL4 FRZB UBA7 LRRC3C PKHD1 ASPHD2 PLA2G4F KANK4 MYOM1 XCL1 OSM TRMT61A ZDHHC21 SLC13A5 PODXL2 HAS2 FRMD3 GRIK4 SUSD4 TPBG CKS2 CDT1 IL18BP LRRC71 GFRA3 KDELR3 SDC1 HASPIN DCTPP1 SYT7 SPR NDUFAF2 GP2 PADI2 PPDPFL GPR75 MFAP4 NR3C2 DNER NHP2 CCT5 IFIT1 GRIK3 MYO5B PROCA1 IQSEC3 HSPA1A ADAMTS1 CDC25A NXPH2 OAS2 CTHRC1 MALL SNAP25 LRATD1 STIP1 PIF1 DEPDC1B GABRD COL4A1 MYH7B EDIL3 ESM1 KRT35 LRFN1 CCKAR ANXA2 TMEM266 FMOD CDC20 SURF2 DLGAP3 BCL6 IL6 DSCAML1 TNFSF10 CHST1 ALPK3 HS3ST3A1 HPDL BAG2 ANKRD22 TNIP3 MST1R BATF2 HSPA6 TRIM17 NTN1 DPEP2 REM1 MOG YPEL1 MCM2 CENPW LAMB3 ACHE DRC1 OLFM4 TRIP13 LRG1 SOCS3 KIRREL3 GZMA HEBP2 NPM3 CDC6 XBP1 HPCAL4 MMP7 MOXD1 TM4SF20 CYP1A1 SDS PDK4 F2 P2RY1 VTN PVALB GFRA2 RORA GFPT2 EMILIN1 VIPR1 FNDC4 SPCS3 CCL19 MRTO4 SLC35B1 MYBL1 ASGR2 TBX21 SRXN1 CLDN11 VSTM2L DLGAP1 MTFR2 ADAMTS5 SDC3 GALNT15 AQP3 HIGD1A PLEKHH1 IRF4 ISLR HSD17B13 NPHS1 HK2 ORC1 KCNN1 ENTPD2 FAM131B COL4A6 CCR4 HSPA5 CKAP4 ZNF593 LMAN1 TGFA FKBP4 CLEC4A CNN1 ACACB FBP2 HORMAD2 FGF23 RGS20 ALDH18A1 TCP1 BAK1 STX1A GPC2 WDR77 DRAM1 FIBIN HES4 TUBB3 INSYN2A HAPLN3 LHX8 E2F7 TREM2 LYPD1 NRGN CEMIP CMPK2 TENT5C SERPINH1 MOV10L1 DSC1 INSRR COA7 ELOVL6 SYPL2 RET SDF2L1 VCAN HSPD1 SLC1A2 CPNE7 ZIC2 JCHAIN VNN1 WDR31 EDEM3 GZMB TSPEAR DDO BRI3BP SLC1A5 NMUR2 SNTA1 RPP25 STAC2 NHSL3 AGMAT IFNG DTL RNASE1 DDOST CD40LG CELA1 SERPINF1 CCL22 SEC11C PYCR1 HERC5 CLEC4E SMAD7 CA8 C1QBP CLEC6A LBP BHLHA15 CPAMD8 MAML3 CCDC181 IGLON5 PGLYRP1 CXCL11 CLEC10A SHMT2 CCNE1 TK1 ALOX15 FABP3 EIF2AK2 STMN2 RTP4 ERCC6L NAMPT SEMA3C THBS2 FAM209A CTSL PRDM6 TNFRSF8 FKBP14 CLEC4F DDN CNTN1 PTGES2 SELENOM THEM6 SLC7A5 SLC16A1 PAK5 IL27 AGBL3 PUSL1 IFRD2 DUSP5 FST KRTCAP3 MISP CCL8 NALF1 DESI1 ADAMTS4 FAIM2 HSPA12A FABP4 CENPK CLDN1 RUMY1 SKA1 CXCL10 POLQ HSP90AA1 MPP2 SCG2 PTX3 CDC25C HEPACAM C1QTNF6 BYSL ZBP1 SLC9B2 KEL C3 P4HB SLC16A6 GRID1 RAB6B MCM10 DDIT4L CCNA2 RIMBP2 C6 TIMM17A CCDC86 CISD1 TBX20 ENKUR AFF2 H1-2 ADAMTSL2 CUX2 LARP1B MEF2B RASL11B IFIT3 ELL3 PTPN4 ELFN2 DNAH11 SEC24D TF MYBPH NPY PTGS2 TRPM8 TRAM2 PRG3 TXN NTMT1 PPA1 UCK2 RTKN2 RASAL1 RHEX CDH10 DBNDD1 AK2 SOWAHB RIMS3 HSPH1 CCL17 RGS13 MSANTD1 DMP1 SRGAP3 SLC4A11 TFEC SLC40A1 ELL2 SLC27A2 CGAS CCNB1 MASP1 APOD MCHR1 RHEBL1 ANK1 PLD5 STEAP1 GAL3ST4 SLC6A15 ATP2A1 TDRD9 DUSP26 SLC23A1 GMPPB AICDA GINS2 EPHX4 MX2 LIF STRA6 TOR2A NMUR1 MMS22L COL1A1 SORD PSMC3IP UBE2S PHB1 ALPL ISM1 MYMK EIF5A IFIT5 BCL7A MGAT4D S100A11 MFSD2A MT-ND5 LRRC4 SLAMF8 CTXN3 MTHFD1L NUPR1 COL1A2 EFCAB12 BTNL9 LGR6 HR MBOAT2 TKTL1 SKA3 FAM170B ZBTB32 APOE SLC6A12 CLDN3 SPDL1 IL12RB2 FANCI ANXA1 MANF SFRP2 UNC13A B3GNT7 BPIFB3 CCR10
Column: Table_6.XLSX-Sheet1-Unnamed_3
Caption: target genes, 455 had inverse fold changes to that of the corresponding DE miRNAs (**Supplementary Table 6**)  The predicted target genes which were previously found to be DE in the bronchial lymph node with their corresponding fold changes, P values, FDR values and their DE target miRNAs  Click here for additional data file

Genes (5): OAS1 BAK1 IFNA1 IFIT1 IFIT3
Column: fgene-12-633125.nxml--DE_Gene
Caption: pathway and the down-regulated miRNAs targeting these genes are presented in Figure 3 and **Table 3**  The DE genes within the enriched up-regulated interferon signalling pathway and their DE targeting miRNAsBAK1IFIT1IFIT3IFNγOAS1

Paper: PMC8100685
